Source: Rummagene, which extracts columns of genes from supplementary tables. Genes are given as human symbols even where the study used another organism, and not in the table's order.

Genes (6): CDH7 GUCY1A1 HSP90B1 KCNS3 NPTN TBCA
Column: mmc2.xlsx-Candidate_safe_harbour-annotation
Caption: confidently assigned to a single genomic location, which were used for all subsequent analyses (**Table S1**)  Table S1. Summary of barcode expression and location, related to Figures 1, 2, and 3Read counts of individual biological repeats for each reporter barcode in cDNA or gDNA and cDNA to gDNA ratios under different conditions. This includes days 0, 2, and 5 of differentiation (D0, D2, and D5), targeting (SCP) or non-targeting (SCR) guide sets in iPSC or iNeuron cell types. Mapping chromosome (loc_chr) and location (loc_location) is also shown along with the number of reads that defined this location (sum_sum) and those mapping from each mapping experiment (Tat1 and Msp1 at different concentrations). Segment numbers indicate cluster group in Figure 2B

Genes (95): AADACL3 ACTL8 AHNAK ANGPTL8 ANKHD1-EIF4EBP3 ANKRD61 ASB16 ATP2A1 BRINP2 CAND2 CCDC172 CCDC60 CEP83 CHRM5 CNPY3 CPSF4L CRB3 DDX53 DNMT3L EPOP ERICH5 F2RL3 FADS3 FAM43A FAT2 FERMT3 FOXD4L5 GALNT8 GALR1 GCNA GLRA1 GNB3 GOLGA8K HINFP HLF HOXB13 HYPK IFIT3 IL17RE KCNG4 KCNRG LAMA3 LGI1 LRATD1 LRCOL1 LRGUK LY6G5B MECOM MEIS1 MPP1 MTERF4 NFIA NIPAL3 NKX3-1 NLRP11 NPY2R NUDT4B NUP210L OR10AD1 PCDHGA8 PCDHGB4 PHLPP1 PILRA PLA2G10 PMS1 PROM2 PXMP4 RAB37 RSKR SEC24C SF3B4 SH2D2A SHOC1 SLC16A5 SLC16A8 SLC25A18 SLC25A21 SMIM31 STK32B SULT1A2 SUMO4 TADA3 TFAP2A TIAM2 TMEM265 TMEM81 TMEM86B TMPRSS11E TNFRSF9 TNNT2 TPTE TSSK4 ZNF540 ZNF573 ZNF717
Column: mmc3.xlsx-Table_S2-target_gene_name
Caption: and each gene was targeted by 5 sgRNAs (480 sgRNAs in total) (Figure S5A; **Table S2**)  Table S2. sgRNA sequences for single cell CRISPRa experiment, related to Figures 4, 5, and 6Guide ID number, name, 20 nt protospacer sequence (excluding PAM), and targeted gene for each guide used in the CRISPRa experiments is indicated

Paper: PMC10114495
